Paper: PMC11703463
Source: Rummagene, which extracts columns of genes from supplementary tables. Genes are given as human symbols even where the study used another organism, and not in the table's order.

Column: IANN_57_2445181.nxml-Table_1-Targets
Genes (12): AKT1 BCL2 CASP3 ESR1 GSK3B HSP90AB1 IL6 PPARG PTGS2 RELA TNF TP53
